Paper: PMC9929250 (part 2 of 2)
Gene lists read by software from the paper's tables and supplementary files (Rummagene). Names were converted to human gene symbols, whatever the organism studied; row order is not kept.

Column: 41467_2023_35797_MOESM8_ESM.xlsx-Data_S6A-IGC
Caption: master TFs in each TF activity-based subtype (Fig. 5c, Supplementary Fig. 8c–e, Supplementary Data **6a**)  Supplementary Data 6
Genes (504): ADNP, AEBP1, AFF1, AFF4, AHCTF1, AHR, AHRR, ARID1A, ARID1B, ARID2, ARID3A, ARID3B, ARID4A, ARID4B, ARID5B, ARNT, ASCL2, ATF1, ATF2, ATF7, BACC1, BACH1, BARX1, BARX2, BATF, BATF3, BAZ2A, BAZ2B, BCL11A, BCL11B, BCLAF1, BHLHA15, BHLHE40, BHLHE41, BMAL1, BMAL2, BPTF, BZW1, CASZ1, CBFB, CBX2, CC2D1A, CDC5L, CDX1, CDX2, CEBPA, CEBPB, CEBPD, CEBPG, CEBPZ, CHD6, CHD7, CIZ1, CLOCK, CREB1, CREB3L1, CREB3L2, CSDE1, CTCF, CTNNB1, CUX1, CUX2, DACH1, DLX1, DLX3, DLX4, DLX5, DLX6, DMAP1, DNAJC1, DNAJC2, DR1, DRAP1, E2F1, E2F2, E2F3, E2F4, E2F5, E2F6, EHF, ELF1, ELF2, ELF3, ELF4, ELK1, ELK3, ELK4, EMX1, EP400, ERF, ERG, ESRRA, ESRRB, ESRRG, ETS1, ETS2, ETV3, ETV6, FEV, FLI1, FOS, FOSB, FOSL2, FOXA1, FOXA2, FOXC1, FOXC2, FOXD2, FOXF1, FOXF2, FOXJ2, FOXJ3, FOXK1, FOXK2, FOXO1, FOXO3, FOXO4, FOXO6, FOXP1, FOXP2, FOXP4, GABPA, GABPB1, GABPB2, GATA4, GATA5, GATA6, GATAD1, GATAD2A, GATAD2B, GMEB1, GRHL1, GRHL2, GTF2I, GTF2IRD1, HBP1, HES1, HIC1, HIF1A, HMBOX1, HMG20A, HMG20B, HMGA1, HMGA2, HMGB1, HMGB2, HMGB3, HMGN1, HMGN2, HMGN4, HMGXB4, HNF1A, HNF1B, HNF4A, HNF4G, HOXA10, HOXA13, HOXA5, HOXB13, HOXB6, HOXB7, HOXB8, HOXB9, HOXC10, HOXC11, HOXC8, HOXC9, HOXD13, HOXD8, HSF1, IKZF1, IKZF3, IRF1, IRF2, IRF5, IRF6, IRF7, IRF8, IRF9, IRX2, JUN, JUNB, JUND, KHSRP, KLF16, KLF3, KLF4, KLF5, KMT2C, L3MBTL3, LCOR, LCORL, LEF1, LRRFIP1, LRRFIP2, LTF, LYAR, MAFF, MAFG, MAFK, MAX, MAZ, MBD1, MBD2, MBD3, MBD4, MECOM, MECP2, MEF2A, MEF2B, MEF2C, MEF2D, MEIS1, MEIS2, MEIS3, MEOX1, MEOX2, MGA, MIDEAS, MITF, MLX, MLXIP, MLXIPL, MNT, MNX1, MRPL28, MSX1, MSX2, MTA1, MTA2, MTA3, MXD1, MXD4, MXI1, MYC, MYCN, MYEF2, MYRF, NAB1, NAB2, NCOR1, NCOR2, NFAT5, NFATC1, NFATC2, NFATC3, NFATC4, NFE2, NFE2L2, NFIA, NFIB, NFIC, NFIL3, NFIX, NFKB1, NFKB2, NFRKB, NFXL1, NFYA, NFYB, NFYC, NKRF, NKX2-1, NKX2-2, NKX2-3, NKX2-4, NKX2-8, NKX6-2, NKX6-3, NME2, NOC3L, NOC4L, NPAS2, NR2C1, NR2C2, NR2F1, NR2F2, NR2F6, NR3C1, NR4A1, NR4A2, NR4A3, NRF1, ONECUT1, ONECUT2, ONECUT3, OTX1, OVOL2, PARP12, PATZ1, PAX5, PAX6, PAX9, PAXBP1, PBRM1, PBX1, PBX2, PBX3, PDS5B, PDX1, PHB1, PIAS1, PIAS2, PITX1, PKNOX1, PKNOX2, POGK, POU2F1, POU2F2, POU2F3, POU3F2, PPARD, PPARG, PRDM10, PRDM11, PRDM16, PREB, PROX1, PRR12, PRRX1, PRRX2, PURA, PURB, PURG, RARA, RARB, RARG, RB1, RBCK1, RBL1, RBL2, RBPJ, RCOR1, RCOR3, REL, RELA, RELB, REPIN1, RFX1, RFX2, RFX3, RFX5, RFX7, RFXANK, RLF, RREB1, RUNX1, RUNX2, RUNX3, RXRA, RXRB, RXRG, SALL4, SATB1, SATB2, SFPQ, SIM2, SIX4, SKI, SKIL, SMAD2, SMAD3, SMAD4, SMAD5, SMARCA1, SMARCA5, SMARCAL1, SMARCC1, SMARCC2, SMARCE1, SOX10, SOX13, SOX17, SOX2, SOX21, SOX4, SOX5, SOX6, SOX8, SOX9, SP1, SP100, SP140, SP140L, SP3, SPDEF, SPI1, SREBF2, SRF, SSRP1, STAT1, STAT2, STAT3, STAT5A, STAT5B, STAT6, SUB1, TADA2A, TADA2B, TAX1BP1, TBP, TBX2, TBX3, TCF12, TCF20, TCF21, TCF25, TCF3, TCF4, TCF7, TCF7L1, TCF7L2, TEAD1, TEAD2, TEAD3, TEAD4, TERF2, TERF2IP, TFAM, TFAP2A, TFAP2B, TFAP2C, TFAP2E, TFAP4, TFCP2, TFCP2L1, TFDP1, TFDP2, TFE3, TFEB, TFEC, TGIF1, TGIF2, TGIF2LX, TGIF2LY, THAP11, THRA, THRB, THYN1, TOX, TOX2, TOX3, TOX4, TP53, TP63, TP73, TRPS1, TSC22D1, TSC22D3, TSHZ2, TTF1, TWIST1, UBP1, UBTF, USF1, USF2, VDR, VEZF1, WIZ, XBP1, YBX1, YBX2, YBX3, YEATS4, YY1, YY2, ZBED1, ZBTB11, ZBTB20, ZBTB35, ZFHX3, ZFHX4, ZFP36L2, ZFP42, ZFPM1, ZFTA, ZHX1, ZHX2, ZKSCAN1, ZNF143, ZNF148, ZNF195, ZNF207, ZNF22, ZNF236, ZNF280C, ZNF281, ZNF292, ZNF318, ZNF319, ZNF326, ZNF384, ZNF462, ZNF468, ZNF492, ZNF512, ZNF592, ZNF629, ZNF644, ZNF687, ZNF800, ZNF808, ZNFX1, ZZZ3

Column: 41467_2023_35797_MOESM7_ESM.xlsx-Data_S5C-DGC
Caption: DGC cluster 3 and IGC cluster 1 (Fig. 4c, Supplementary Fig. 6b, Supplementary Data **5a, b**)  Supplementary Data 5
Genes (114): AKT1, AKT2, AKT3, ATM, ATR, AURKA, AURKB, CAMK1, CAMK1D, CAMK2A, CAMK2B, CAMK2D, CAMK2G, CAMK4, CDC42BPA, CDC42BPB, CDC7, CDK1, CDK2, CDK3, CDK4, CDK5, CDK6, CDK7, CHEK1, CHUK, CILK1, CLK1, CSNK1A1, CSNK1D, CSNK1E, CSNK1G1, CSNK1G2, CSNK2A1, CSNK2A2, EIF2AK2, GRK1, GRK2, GRK3, GRK4, GRK5, GRK6, GRK7, GSK3A, GSK3B, HIPK2, IKBKB, IKBKE, MAK, MAP2K1, MAP2K2, MAP2K3, MAP2K4, MAP2K5, MAP2K6, MAP2K7, MAPK1, MAPK10, MAPK11, MAPK12, MAPK13, MAPK14, MAPK15, MAPK3, MAPK7, MAPK8, MAPK9, MAPKAPK2, MARK1, MARK3, MARK4, MOK, MOS, MTOR, NEK2, PAK1, PAK2, PBK, PDK1, PIM1, PKD1, PKM, PKMYT1, PLK1, PLK3, PLK4, PRKAA1, PRKAA2, PRKACA, PRKACB, PRKACG, PRKCA, PRKCB, PRKCD, PRKCE, PRKCG, PRKCH, PRKCI, PRKCQ, PRKCZ, PRKD1, PRKDC, PRKG1, PRKG2, RAF1, ROCK1, RPS6KA1, RPS6KA2, RPS6KA3, RPS6KB1, RPS6KB2, SGK1, TTK, VRK1

Column: 41467_2023_35797_MOESM7_ESM.xlsx-Data_S5C-Unnamed_7
Caption: DGC cluster 3 and IGC cluster 1 (Fig. 4c, Supplementary Fig. 6b, Supplementary Data **5a, b**)  Supplementary Data 5
Genes (157): ACTR2, ACVR2B, AKT1, AKT2, AKT3, ARAF, ATM, ATR, AURKA, AURKB, AURKC, BLK, BMX, BRAF, BTK, CAMK1, CAMK1D, CAMK2A, CAMK2B, CAMK2D, CAMK2G, CAMK4, CDC42BPA, CDC42BPB, CDK1, CDK2, CDK20, CDK3, CDK5, CDK6, CDK7, CHEK1, CHUK, CILK1, CLK1, CLK2, CSNK1A1, CSNK1D, CSNK1E, CSNK1G1, CSNK1G2, CSNK1G3, CSNK2A1, CSNK2A2, DAPK1, DAPK2, DAPK3, EEF2K, EGFR, ERBB2, FGR, FYN, GRK1, GRK2, GRK3, GRK5, GRK6, GRK7, GSK3A, GSK3B, HASPIN, HCK, HIPK2, IGF1R, IKBKB, INSR, ITK, JAK2, LCK, LYN, MAP2K1, MAP2K2, MAP2K3, MAP2K4, MAP2K6, MAP3K2, MAP3K8, MAP4K4, MAP4K5, MAPK1, MAPK10, MAPK11, MAPK12, MAPK14, MAPK3, MAPK7, MAPK8, MAPK9, MAPKAPK2, MAPKAPK3, MAPKAPK5, MARK1, MARK2, MARK3, MARK4, MET, NEK2, NLK, NTRK1, PAK1, PAK2, PAK4, PAK5, PAK6, PDK1, PDK2, PIM1, PIM2, PIM3, PKD1, PLK1, PLK2, PLK4, PRKAA1, PRKAA2, PRKACA, PRKACB, PRKACG, PRKCA, PRKCB, PRKCD, PRKCE, PRKCG, PRKCH, PRKCI, PRKCQ, PRKCZ, PRKD1, PRKDC, PRKG1, PRKG2, PTK6, RAF1, RET, ROCK1, ROCK2, RPS6KA1, RPS6KA2, RPS6KA3, RPS6KB1, RPS6KB2, SGK1, SGK3, SRRM1, STK25, STK26, STK3, STK39, SYK, TEC, TGFBR2, TNIK, TRPM6, TTK, TXK, YES1, ZAP70

Column: 41467_2023_35797_MOESM7_ESM.xlsx-Data_S5C-Unnamed_14
Caption: DGC cluster 3 and IGC cluster 1 (Fig. 4c, Supplementary Fig. 6b, Supplementary Data **5a, b**)  Supplementary Data 5
Genes (89): ABL1, AKT1, ARAF, ATM, AURKA, AURKB, BCKDK, BLK, BMX, BTK, CAMK2A, CAMK2D, CAMK4, CDC7, CDK1, CDK2, CDK3, CDK4, CDK5, CDK6, CDK7, CHEK1, CHUK, CLK1, CLK2, CLK3, CSNK1A1, CSNK1D, CSNK2A1, DAPK1, DAPK3, DMPK, FGR, FYN, GRK2, GRK5, GRK6, GSK3A, GSK3B, HCK, HIPK2, IKBKB, ITK, LCK, LYN, MAP2K1, MAP2K2, MAP2K3, MAP2K6, MAPK1, MAPK11, MAPK12, MAPK14, MAPK3, MAPK7, MAPK8, MAPK9, MTOR, NEK2, NLK, PAK1, PAK2, PAK4, PLK1, PRKAA2, PRKACA, PRKCA, PRKCB, PRKCD, PRKCE, PRKCG, PRKCH, PRKCQ, PRKCZ, PRKDC, PRKG2, PTK6, RAF1, ROCK1, ROCK2, RPS6KA2, RPS6KA3, SRRM1, STK11, TEC, TGFBR2, TTK, TXK, YES1

Column: 41467_2023_35797_MOESM7_ESM.xlsx-Data_S5C-IGC
Caption: DGC cluster 3 and IGC cluster 1 (Fig. 4c, Supplementary Fig. 6b, Supplementary Data **5a, b**)  Supplementary Data 5
Genes (126): ABL1, AKT1, AKT2, AKT3, ARAF, ATM, AURKA, AURKB, AURKC, BLK, BMX, BTK, CAMK1, CAMK2A, CAMK2B, CAMK2D, CAMK2G, CAMK4, CDC42BPA, CDC42BPB, CDC7, CDK1, CDK2, CDK3, CDK4, CDK5, CDK6, CDK7, CHEK1, CLK1, CLK2, CLK4, CSNK1A1, CSNK1D, CSNK1G2, CSNK2A1, CSNK2A2, DAPK1, DAPK3, DMPK, EIF2AK2, FGR, FYN, GRK1, GRK2, GRK3, GRK4, GRK5, GRK6, GRK7, GSK3A, GSK3B, HCK, HIPK2, ITK, LCK, LYN, MAK, MAP2K1, MAP2K2, MAP2K3, MAP2K4, MAP2K5, MAP2K6, MAP2K7, MAPK1, MAPK10, MAPK12, MAPK13, MAPK14, MAPK3, MAPK7, MAPK8, MAPK9, MAPKAPK5, MARK1, MARK3, MARK4, MTOR, NEK2, NEK4, PAK1, PAK2, PAK3, PAK4, PDK1, PDK2, PIM1, PIM2, PKD1, PLK1, PLK2, PLK4, PRKAA1, PRKAA2, PRKACA, PRKACB, PRKACG, PRKCA, PRKCB, PRKCD, PRKCE, PRKCG, PRKCH, PRKCI, PRKCQ, PRKCZ, PRKDC, PRKG1, PRKG2, PTK6, RAF1, ROCK1, ROCK2, RPS6KA1, RPS6KA2, RPS6KA3, RPS6KB1, RPS6KB2, SRRM1, STK11, TEC, TGFBR2, TTK, TXK, YES1

Column: 41467_2023_35797_MOESM7_ESM.xlsx-Data_S5C-Unnamed_28
Caption: DGC cluster 3 and IGC cluster 1 (Fig. 4c, Supplementary Fig. 6b, Supplementary Data **5a, b**)  Supplementary Data 5
Genes (85): ACVR2B, AKT1, AKT2, AKT3, ARAF, AURKA, AURKB, CAMK2A, CAMK2B, CAMK4, CDK1, CDK2, CDK4, CDK5, CDK7, CHUK, CSNK1A1, CSNK1D, CSNK1E, CSNK1G1, CSNK1G2, CSNK1G3, CSNK2A1, CSNK2A2, DAPK1, DAPK3, DMPK, GRK2, GRK6, GSK3A, GSK3B, HIPK2, IKBKB, MAP2K1, MAP2K2, MAP2K3, MAP2K6, MAP4K4, MAPK1, MAPK10, MAPK11, MAPK14, MAPK3, MAPK7, MAPK8, MAPK9, MAPKAPK2, MARK3, MINK1, PAK1, PAK2, PAK4, PDK1, PDK2, PKD1, PLK1, PRKAA2, PRKACA, PRKACB, PRKACG, PRKCA, PRKCB, PRKCD, PRKCE, PRKCG, PRKCH, PRKCI, PRKCQ, PRKCZ, PRKD1, PRKDC, PRKG1, PRKG2, RAF1, ROCK1, ROCK2, RPS6KA2, RPS6KA3, RPS6KB1, SGK1, SGK3, TGFBR2, TNIK, TRPM6, TTK

Column: 41467_2023_35797_MOESM7_ESM.xlsx-Data_S5C-Unnamed_35
Caption: DGC cluster 3 and IGC cluster 1 (Fig. 4c, Supplementary Fig. 6b, Supplementary Data **5a, b**)  Supplementary Data 5
Genes (120): ABL1, AKT1, AKT2, AKT3, ARAF, ATM, AURKA, AURKB, BLK, BMX, BTK, CAMK2A, CAMK2B, CAMK4, CDK1, CDK2, CDK3, CDK4, CDK5, CDK6, CDK7, CHEK1, CHUK, CLK1, CLK2, CLK3, CSNK1A1, CSNK1D, CSNK1E, CSNK1G2, CSNK2A1, CSNK2A2, DAPK1, DAPK3, EIF2AK2, FGR, FYN, GRK2, GRK6, GSK3A, GSK3B, HASPIN, HCK, HIPK2, IKBKB, ITK, LCK, LIMK1, LIMK2, LYN, MAK, MAP2K1, MAP2K2, MAP2K4, MAP2K5, MAP2K6, MAP2K7, MAP4K4, MAPK1, MAPK10, MAPK13, MAPK3, MAPK7, MAPK8, MAPK9, MARK1, MARK4, MTOR, NEK1, NEK2, NLK, PAK1, PAK2, PAK4, PAK6, PDK1, PDK2, PIM1, PIM3, PKD1, PLK1, PLK4, PRKAA1, PRKAA2, PRKACA, PRKACB, PRKACG, PRKCA, PRKCB, PRKCD, PRKCE, PRKCG, PRKCH, PRKCI, PRKCQ, PRKCZ, PRKD1, PRKDC, PRKG1, PRKG2, PTK6, RAF1, ROCK1, ROCK2, RPS6KA2, RPS6KA3, RPS6KB1, RPS6KB2, SGK1, SRRM1, STK11, TEC, TESK1, TGFBR2, TLK1, TLK2, TTK, TXK, ULK1, YES1

Column: 41467_2023_35797_MOESM7_ESM.xlsx-Data_S5E-Proteins
Caption: DGC cluster 3 and IGC cluster 1 (Fig. 4c, Supplementary Fig. 6b, Supplementary Data **5a, b**)  Supplementary Data 5
Genes (50): ANLN, ANP32E, ATAD2, AURKB, CBX5, CDK1, CENPF, CHAF1B, CKAP2, CKAP5, CTCF, ECT2, FEN1, HELLS, HMGB2, JPT1, KIF11, KIF23, KIF2C, LBR, MCM2, MCM4, MCM5, MCM6, MKI67, MSH2, NASP, NCAPD2, NDC80, NUSAP1, PCNA, POLA1, POLD3, PRIM1, RANGAP1, RFC2, RPA2, RRM1, RRM2, SMC4, TACC3, TMPO, TOP2A, TPX2, TUBB4B, TYMS, UBE2C, UBR7, UHRF1, UNG

Column: 41467_2023_35797_MOESM7_ESM.xlsx-Data_S5F-Substrates
Caption: DGC cluster 3 and IGC cluster 1 (Fig. 4c, Supplementary Fig. 6b, Supplementary Data **5a, b**)  Supplementary Data 5
Genes (20): ANAPC1, FLNA, HNRNPK, LMNA, LMNB2, MCM2, NME1, PAICS, PML, PTPN2, RAP1GAP, RRM2, SIRT2, SKP2, SNRNP70, SRSF11, STMN1, TOP2A, TPX2, VIM

Column: 41467_2023_35797_MOESM6_ESM.xlsx-Data_S4C-Unnamed_7
Caption: upregulated in DGC and IGC, respectively (Fig. 3c, Supplementary Fig. 5a, b, Supplementary Data **4a**)  Supplementary Data 4
Genes (524): ADAR, AEBP1, AHRR, AIRE, AKNA, ALX4, ANKRD1, APP, AR, ARHGAP35, ARID5A, ARNT2, ARX, ASCL1, ASCL2, ASH2L, ATF3, ATF5, ATOH1, ATXN1, BACH2, BAHD1, BARX2, BATF, BATF3, BBX, BCL3, BCL6, BCOR, BHLHA15, BMI1, BNC2, CALCOCO1, CAMTA1, CARHSP1, CASZ1, CDX1, CDX2, CDX4, CEBPA, CEBPD, CERS2, CERS4, CERS6, CHD1, CHURC1, CIITA, CREB3L1, CREB3L2, CREB3L3, CREB3L4, CREB5, CRX, CSDE1, CSRNP1, CSRNP2, CSRNP3, CUX1, CUX2, DACH1, DACH2, DBP, DDX1, DDX41, DEAF1, DEDD2, DLX3, DLX5, DLX6, DMRTA1, E2F2, E2F6, EBF1, EBF2, EBF3, EGR2, EGR3, EGR4, EHF, ELF3, ELF5, ELK3, EMX1, EN1, EOMES, EPAS1, ERG, ESR1, ESRRA, ESRRG, ESX1, ETS1, ETV1, ETV3, ETV4, ETV5, ETV6, FEZF2, FLI1, FOS, FOXA1, FOXA2, FOXA3, FOXC1, FOXC2, FOXD1, FOXD2, FOXD3, FOXF1, FOXF2, FOXG1, FOXH1, FOXI1, FOXJ1, FOXJ2, FOXN1, FOXN3, FOXO1, FOXO4, FOXP1, FOXP3, FOXQ1, FOXS1, GATA1, GATA2, GATA3, GATA5, GBX2, GCM1, GFI1, GLI1, GLI2, GLI3, GLIS2, GMEB1, GRHL1, GRHL2, GRHL3, GTF2E2, GTF2F2, GTF2H5, GTF2IRD1, GZF1, HAND2, HDAC3, HDAC4, HES1, HES2, HES6, HEY1, HEY2, HEYL, HHEX, HIC1, HIC2, HIF3A, HIVEP2, HLF, HLX, HMGN3, HMX2, HMX3, HNF1A, HNF4A, HNF4G, HOPX, HOXA10, HOXA11, HOXA13, HOXA2, HOXA3, HOXA4, HOXA5, HOXA7, HOXA9, HOXB13, HOXB2, HOXB3, HOXB4, HOXB5, HOXB6, HOXB9, HOXC10, HOXC13, HOXC4, HOXC5, HOXC6, HOXC8, HOXC9, HOXD10, HOXD11, HOXD12, HOXD13, HOXD3, HOXD4, HOXD8, HOXD9, HR, IKZF1, IKZF3, IKZF4, ILF2, IRF1, IRF3, IRF4, IRF5, IRF6, IRF8, IRF9, IRX1, IRX2, IRX3, IRX5, ISL1, ISX, JARID2, JDP2, JUN, KDM1A, KLF1, KLF11, KLF12, KLF2, KLF4, KLF5, KLF6, KLF9, LBX1, LEF1, LHX1, LHX2, LHX6, LHX8, LIN28A, LMO2, LMO4, LMX1A, LRPPRC, LYL1, MAF, MAF1, MAFG, MBD1, MECOM, MEF2A, MEF2C, MEIS1, MEOX1, MEOX2, MIER2, MITF, MKX, MLX, MLXIP, MLXIPL, MNX1, MSC, MSX2, MTERF2, MTF1, MTOR, MUC1, MXD4, MYBL1, MYF5, MYF6, MYOCD, MYOD1, MYOG, MYT1, MYT1L, NANOG, NAT14, NCOA1, NCOA3, NDN, NEUROD1, NEUROD6, NEUROG2, NEUROG3, NFATC1, NFATC2, NFATC4, NFE2, NFE2L1, NFE2L2, NFE2L3, NFIC, NFIX, NFKB1, NFKB2, NFX1, NKX2-1, NKX2-2, NKX2-3, NKX6-1, NKX6-3, NLRC5, NOSTRIN, NOTCH1, NPAS1, NPAS2, NPAS3, NPAS4, NR0B1, NR0B2, NR1H3, NR1H4, NR1I2, NR1I3, NR2E1, NR2E3, NR2F1, NR2F2, NR2F6, NR3C2, NR4A2, NR5A2, OLIG1, OLIG2, ONECUT1, ONECUT2, OSR2, OTX1, OTX2, OVOL1, OVOL2, PATZ1, PAX8, PBX1, PDX1, PGR, PHOX2A, PHTF1, PHTF2, PITX1, PITX2, PKNOX2, PLAGL1, PLAGL2, PML, POU2AF1, POU2F2, POU3F1, POU3F3, POU3F4, POU4F1, POU5F1, PPARG, PPARGC1A, PRDM1, PRDM14, PRDM16, PRDM5, PRDM8, PRDX5, PROX1, PRRX1, PRRX2, PSIP1, PTF1A, PTGES2, PURA, PUS1, RARG, RAX, RBCK1, RBPJ, RCOR1, REL, RELA, RFX3, RFX4, RIGI, RNF4, RNF6, RORA, RREB1, RTF1, RUNX1, RUNX2, RUNX3, RUVBL2, RXRA, RXRG, RYBP, SALL1, SALL2, SALL3, SALL4, SAP30, SATB1, SATB2, SCML4, SCX, SFPQ, SHOX2, SIM1, SIM2, SIX1, SIX4, SIX5, SMAD1, SMAD4, SMAD6, SMARCA1, SMARCE1, SMYD1, SNAI1, SNAI2, SNAI3, SNAPC4, SOD2, SOX12, SOX13, SOX15, SOX17, SOX18, SOX2, SOX4, SOX5, SOX6, SOX7, SOX8, SOX9, SP100, SP110, SP4, SP5, SP8, SPATA24, SPDEF, SPHK1, SPI1, SPIC, SREBF1, SRF, ST18, STAT1, STAT4, STAT5A, STAT6, SUB1, TAF10, TAF12, TAF2, TAF6L, TAF7, TAF9, TAL1, TAL2, TBR1, TBX1, TBX15, TBX18, TBX2, TBX20, TBX21, TBX22, TBX3, TBX4, TBX5, TBX6, TCF15, TCF21, TCF4, TCF7, TCF7L1, TCFL5, TEAD1, TEAD2, TEAD3, TEAD4, TFAM, TFAP2A, TFAP2C, TFAP2E, TFCP2, TFCP2L1, TFE3, TFEC, TGIF1, TGIF2, TNF, TNFAIP3, TOX3, TRIM16, TRIM27, TSHZ1, TSHZ2, TWIST1, TWIST2, TXK, VAX2, VDR, WNT11, WNT5A, XRCC5, YAP1, YBX3, ZBTB16, ZBTB44, ZBTB8A, ZEB1, ZEB2, ZFHX3, ZFP2, ZFP3, ZFP30, ZFP36, ZFP37, ZFP42, ZFPM1, ZFPM2, ZHX3, ZIC1, ZIC3, ZIK1, ZNF250, ZNF394, ZNF423, ZNF496, ZNF750, ZSCAN10

Column: 41467_2023_35797_MOESM6_ESM.xlsx-Data_S4C-Unnamed_20
Caption: upregulated in DGC and IGC, respectively (Fig. 3c, Supplementary Fig. 5a, b, Supplementary Data **4a**)  Supplementary Data 4
Genes (719): ABT1, ADAR, ADNP2, AEBP1, AEBP2, AHR, AHRR, AIRE, AKNA, ALX4, ANKRD1, APEX1, APP, AR, ARHGAP35, ARID5A, ARNT2, ARX, ASCL1, ASCL2, ASH2L, ATF3, ATF4, ATF5, ATOH1, ATXN1L, BACH2, BANP, BARX2, BASP1, BATF, BATF2, BBX, BCL3, BCL6, BCLAF1, BCOR, BHLHA15, BLM, BMAL1, BMAL2, BMI1, BNC2, BRCA1, BRCA2, BRIP1, C1D, CALCOCO1, CAMTA1, CAMTA2, CARHSP1, CASZ1, CBX2, CC2D1A, CDC5L, CDK5RAP2, CDK9, CDX1, CDX2, CDX4, CEBPA, CEBPD, CERS2, CERS4, CERS6, CIITA, CITED1, CREB3, CREB3L1, CREB3L2, CREB3L3, CREB3L4, CREB5, CREBL2, CRX, CRY1, CSDC2, CSDE1, CSRNP1, CSRNP3, CUX1, CUX2, DACH1, DACH2, DBP, DDX1, DDX20, DDX41, DEAF1, DEDD, DEDD2, DHX33, DLX1, DLX2, DLX3, DLX5, DMRT1, DMRTA1, DMRTA2, DNAJC2, DNMT1, E2F1, E2F2, E2F3, E2F6, E2F7, E2F8, EBF1, EBF2, EBF3, EGR1, EGR2, EGR3, EGR4, EHF, ELF1, ELF3, ELF5, ELK3, EMX1, EN1, EOMES, EPAS1, ERG, ESR1, ESRRA, ESRRG, ESX1, ETS1, ETV1, ETV2, ETV3, ETV4, ETV5, ETV6, EZH2, FEZF2, FIGLA, FLI1, FOS, FOXA1, FOXA2, FOXA3, FOXC1, FOXC2, FOXD1, FOXD2, FOXD3, FOXF1, FOXF2, FOXG1, FOXH1, FOXI1, FOXJ1, FOXJ2, FOXJ3, FOXM1, FOXN1, FOXN3, FOXO1, FOXO3, FOXO4, FOXP1, FOXP3, FOXQ1, FOXS1, FUBP3, GABPB1, GATA1, GATA2, GATA3, GATA4, GATA5, GATA6, GATAD1, GBX2, GCM1, GFI1, GLI1, GLI2, GLI3, GLIS2, GLIS3, GPBP1L1, GRHL1, GRHL2, GRHL3, GTF2A1L, GTF2E1, GTF2E2, GTF2F1, GTF2F2, GTF2H5, GTF2I, GTF2IRD1, GTF3A, GZF1, HAND2, HDAC1, HDAC2, HDAC3, HDAC4, HDGF, HELLS, HES1, HES2, HES6, HESX1, HEY2, HHEX, HIC1, HIC2, HIF3A, HIVEP2, HLF, HLX, HMGA2, HMGB1, HMGB2, HMGN3, HMX2, HMX3, HNF1A, HNF4A, HNF4G, HOPX, HOXA10, HOXA11, HOXA13, HOXA2, HOXA3, HOXA4, HOXA7, HOXA9, HOXB13, HOXB2, HOXB3, HOXB4, HOXB5, HOXB6, HOXB9, HOXC10, HOXC13, HOXC4, HOXC5, HOXC6, HOXC8, HOXC9, HOXD10, HOXD11, HOXD12, HOXD13, HOXD3, HOXD4, HOXD8, HOXD9, HR, HSF5, IKZF1, IKZF2, IKZF3, IKZF4, ILF2, ILF3, ING2, IRF1, IRF2, IRF3, IRF4, IRF5, IRF6, IRF7, IRF8, IRF9, IRX1, IRX2, IRX3, IRX4, IRX5, ISL1, ISX, JARID2, JDP2, JUN, KCNIP3, KDM1A, KDM3A, KHSRP, KLF1, KLF12, KLF13, KLF16, KLF2, KLF4, KLF5, KLF6, KLF9, KMT2A, LBX1, LBX2, LEF1, LHX1, LHX2, LHX5, LHX6, LHX8, LHX9, LIN28A, LMO2, LRPPRC, LRRFIP1, LYL1, MAF, MAF1, MAFG, MAFK, MAX, MBD1, MCM8, MECOM, MED26, MED6, MEF2A, MEF2C, MEIS1, MEOX1, MEOX2, MESP2, MITF, MKX, MLX, MLXIP, MLXIPL, MNX1, MSC, MSL3, MSX2, MTA3, MTERF2, MTF1, MUC1, MXD3, MXD4, MXI1, MYBBP1A, MYBL1, MYBL2, MYC, MYCL, MYCN, MYF5, MYF6, MYOCD, MYOD1, MYOG, MYT1, MYT1L, NACA, NANOG, NAT14, NCOA1, NCOA3, NDN, NEUROD1, NEUROD2, NEUROD6, NEUROG2, NEUROG3, NFATC1, NFATC2, NFATC4, NFE2, NFE2L1, NFE2L2, NFE2L3, NFIA, NFIC, NFIX, NFKB1, NFKB2, NFX1, NKRF, NKX1-2, NKX2-1, NKX2-2, NKX2-3, NKX2-5, NKX3-1, NKX6-1, NKX6-3, NLRC5, NOBOX, NOLC1, NOSTRIN, NOTCH1, NPAS1, NPAS2, NPAS3, NPAS4, NPM1, NR0B2, NR1D1, NR1D2, NR1H2, NR1H3, NR1H4, NR1I2, NR1I3, NR2E1, NR2E3, NR2F1, NR2F2, NR2F6, NR3C2, NR4A1, NR5A1, NR5A2, NR6A1, NRF1, NSD2, OLIG1, OLIG2, ONECUT1, ONECUT2, OSR2, OTX1, OTX2, OVOL1, OVOL2, PA2G4, PATZ1, PAX5, PAX6, PAX7, PAX8, PBX1, PBX2, PBX3, PCGF6, PCNA, PDX1, PGR, PHF20, PHF5A, PHOX2A, PHTF1, PHTF2, PIAS2, PITX1, PITX2, PITX3, PKNOX2, PLAG1, PLAGL1, PLAGL2, PML, POU2AF1, POU2F1, POU2F2, POU3F1, POU3F2, POU3F3, POU3F4, POU4F1, POU4F2, POU5F1, PPARD, PPARG, PPARGC1A, PPP1R8, PRDM1, PRDM14, PRDM16, PRDM4, PRDM5, PRDM8, PRDX5, PRKDC, PROX1, PRRX1, PRRX2, PSIP1, PSMC3IP, PTF1A, PTGES2, PURA, PUS1, RARG, RAX, RBBP8, RBCK1, RBMXL1, RBPJ, RBPJL, RCOR1, RCOR3, REL, RELA, REST, RFC1, RFX1, RFX3, RFX4, RFXANK, RFXAP, RIGI, RNF10, RNF4, RNF6, RORA, RREB1, RTF1, RUNX1, RUNX2, RUNX3, RUVBL2, RXRA, RXRG, RYBP, SALL1, SALL2, SALL3, SALL4, SAP30, SAP30L, SARNP, SATB1, SATB2, SCML4, SCX, SET, SFPQ, SHOX2, SIM1, SIM2, SIN3A, SIX1, SIX4, SIX5, SMAD1, SMAD3, SMAD4, SMARCA1, SMARCA2, SMARCA4, SMARCA5, SMARCC1, SMARCC2, SMARCE1, SMYD1, SNAI1, SNAI2, SNAI3, SNAPC3, SNAPC4, SOD2, SOHLH1, SOHLH2, SOX10, SOX11, SOX13, SOX15, SOX17, SOX18, SOX2, SOX21, SOX3, SOX30, SOX4, SOX5, SOX6, SOX7, SOX8, SOX9, SP100, SP110, SP4, SP5, SP8, SPDEF, SPHK1, SPI1, SPIC, SPZ1, SREBF1, SRF, SRRT, SS18L1, SSBP3, SSRP1, ST18, STAT1, STAT3, STAT4, STAT5A, STAT6, SUB1, SUZ12, TADA2A, TAF1, TAF10, TAF12, TAF1A, TAF1D, TAF2, TAF4, TAF5, TAF6L, TAF7, TAF9, TAL1, TAL2, TARDBP, TBP, TBR1, TBX1, TBX15, TBX18, TBX2, TBX20, TBX21, TBX22, TBX3, TBX4, TBX5, TBX6, TCEANC, TCF15, TCF4, TCF7, TCF7L1, TCF7L2, TCFL5, TEAD1, TEAD2, TEAD3, TEAD4, TEF, TET1, TFAM, TFAP2A, TFAP2C, TFAP2E, TFAP4, TFCP2, TFCP2L1, TFDP1, TFE3, TFEC, TFIP11, TGIF1, TGIF2, THAP1, TMPO, TNF, TNFAIP3, TNP1, TOP2A, TOPORS, TOX3, TP53, TRIM16, TRIM27, TRIM28, TSHZ1, TSHZ2, TTF2, TWIST1, TWIST2, TXK, UHRF1, VDR, WNT11, WNT5A, WT1, XBP1, XRCC5, XRCC6, YAP1, YBX2, YBX3, ZBTB10, ZBTB14, ZBTB16, ZBTB17, ZBTB20, ZBTB32, ZBTB44, ZBTB7A, ZBTB8A, ZEB1, ZEB2, ZFAT, ZFHX3, ZFP28, ZFP3, ZFP30, ZFP36, ZFP37, ZFP41, ZFP42, ZFP57, ZFP82, ZFP90, ZFPM1, ZFPM2, ZHX2, ZHX3, ZIC1, ZIC3, ZIK1, ZNF219, ZNF250, ZNF276, ZNF394, ZNF423, ZNF496, ZNF750, ZSCAN10

Column: 41467_2023_35797_MOESM9_ESM.xlsx-Data_S7A-Proteins
Caption: immune cluster 2 (n = 65), and immune cluster 3 (n = 49; Fig. **7a**)  Supplementary Data 7
Genes (70): ACTL6A, ADA, ARG1, ATP8A1, CAMP, CD27, CD276, CD3D, CD3E, CD40, CD47, CD48, CD8A, CEACAM1, CEACAM8, CXCL13, FCGR1A, GZMA, GZMK, HDAC1, HLA-A, HLA-B, HLA-C, HLA-DMA, HLA-DMB, HLA-DPA1, HLA-DPB1, HLA-DQA1, HLA-DQB1, HLA-DRA, HLA-DRB1, HLA-DRB3, HLA-DRB4, HLA-DRB5, HLA-E, HLA-F, HLA-G, ICOSLG, IDO1, IL16, IL18, IL33, IL4I1, ITGAL, LGALS3, LGALS9, MPO, MYO1E, NT5E, PIP5K1A, PRF1, PRTN3, PSD4, PTPRC, PVR, SIRPA, SOD2, STAT1, STING1, TGFB1, TGFB1I1, TGFBI, TGFBR2, TGFBRAP1, TIPE2, TIPE3, TLR3, TNFAIP2, TNFAIP8, VNN2

Column: 41467_2023_35797_MOESM4_ESM.xlsx-Data_S2A-GeneSymbol
Caption: GC, we performed statistical analysis on gene mutation frequency based on the panel of **2**  Supplementary Data 2
Genes (168): ABCA10, ACVR2A, AGO4, AKT1, ALPK2, APC, AR, ARID1A, ARID1B, ARID2, ASXL1, ATM, ATRX, AXIN1, B2M, BAP1, BARX1, BAX, BCL10, BCL2, BCLAF1, BCOR, BCORL1, BNC2, BRAF, BRCA2, CARD11, CASP8, CDC73, CDH1, CDK6, CDKN2A, CEBPZ, CHRD, CIC, CNGA4, CREBBP, CSF1R, CTNNA2, CTNNB1, CTNND1, CUL1, CUL3, CYLD, DCLK1, DDX3X, DNAH7, DNMT1, DNMT3A, ELF3, EP300, ERBB2, ERBB3, ERG, EYA4, FAT4, FBXW7, FGFR2, FLI1, FLT3, FOXC1, FOXL2, FRMD4A, FUBP1, GLI3, GNAS, GOT2, GRHL2, H3C2, HDAC4, HLA-A, HLA-B, HMBOX1, HNF1A, IDH1, IDH2, IKZF1, IL2RG, IMPG2, IWS1, JAK1, JAK3, KDM6A, KIF2B, KIT, KMT2B, KMT2C, KMT2D, KRAS, LARP4B, LMAN1, MACF1, MAP2K1, MAP2K4, MED12, MEIS1, MEN1, MET, MSH2, MSH6, MUC6, MYC, MYCN, MYD88, MYEOV, NAA25, NCOR1, NDRG1, NF1, NOTCH1, NOTCH2, NR1H4, NRAS, PAX6, PBRM1, PBX1, PCBP1, PDGFRB, PGM5, PIK3CA, PIK3R1, PKHD1, PLB1, PLEKHA6, PPP2R1A, PRRX1, PTEN, PTPN11, PTPN23, PTPRC, RAD21, RBM28, RBMX, RHOA, RIMS2, RNF43, RPL22, SEC63, SERPINB8, SETBP1, SETD2, SMAD2, SMAD4, SMARCA4, SMARCB1, SMC1A, SOX9, SPTA1, SPTB, STAG2, TBL1XR1, TCF4, TET2, TGFBR2, THBS1, THRAP3, THSD7B, TMEM63A, TMPO, TNPO1, TP53, TRIM23, TSC1, TXNRD1, VHL, VIM, VPS13A, ZBTB20
